Paper: PMC10107856 (part 1 of 3)
Source: Rummagene, which extracts columns of genes from supplementary tables. Genes are given as human symbols even where the study used another organism, and not in the table's order.

Column: PATH-259-318-s002.xlsx-Olaparib-Gene
Caption: tubular networks were established, total RNA was extracted for whole‐transcriptome profiling (supplementary material, Table **S1**)  Table S1. Whole‐transcriptome profiling of Mum2B cells during tube formation  Click here for additional data file
Genes (500): NTN4, SRSF1, UHRF1, ANGPTL2, LYRM9, GMPR, PHLDA3, TRANK1, CDC45, SIRPB1, NR2C2AP, PSMC3IP, MYO19, GM2A, SPRY1, ENTR1, GNL3, TRIM55, BET1, ZMYND19, URB2, TIPIN, CFAP20DC, ZNF367, OBSL1, IPO4, FKBP4, TRIM5, POLH, SYTL1, IMP4, APOBEC3G, LACTB, RIOK1, SLC14A1, FDXR, MAGED2, LOX, IL1A, OSBPL3, POLD4, ITGB2, MAST4, TNFSF9, SYNE1, UNG, TIGAR, NOP14, XPO5, MOB3A, SIPA1L1, AHNAK2, CDCA7, SLC35G2, FHL2, UTP18, OASL, EXOSC2, ORC1, ISG15, SHFL, TRIM22, KRI1, APH1B, THBD, SLC6A8, RBFOX3, ARL10, DDX11, SLC9A7, RXRA, PLAAT3, TMCC3, PBXIP1, RNF19B, C19orf44, SMIM14, CSPG4, XPC, BLOC1S2, LMLN, GRAMD1B, TRIM21, MIMS2, SULF2, ARVCF, ARRB1, ARHGEF37, PPAN-P2RY11, PRDM1, MCM7, MYBBP1A, CSF3, BCL2L1, USP37, CLSPN, TRIOBP, NIPSNAP1, PIGW, ACTA2, DENND2C, RALGAPA2, PJA2, PAQR4, SOCS2, SURF6, ACY3, HIVEP2, TANC2, ALPK2, DOCK8, TNFAIP1, ACER2, YPEL3, GPATCH4, RGS12, DNER, CLIP2, CREBZF, PLCD3, MCM3, NOLC1, TFRC, NMNAT2, DDR1, ZMAT3, IFIT1, YPEL5, MRTO4, WNT5A, SUGCT, BTG1, MLYCD, ZBTB2, SESN2, WFS1, DHX37, FASTKD3, NPIPB12, CASK, MAMDC2, KLF9, PHPT1, SMOX, ZFYVE1, CD46, GSDME, IP6K2, TSR1, CORO2A, WDR36, GABARAPL1, SKAP2, XDH, CFAP45, IL17RC, EVI5L, GPC1, CYFIP2, SLC43A3, PDGFB, PPARA, POLR1B, TFAP4, UTP4, KDM4B, CDC42EP3, TRIM6, WDR76, DHTKD1, POLR1E, CCDC15, CELSR1, CHAF1B, FAM167A, SNN, ALDH1A3, MVP, BTG2, RRP12, NOL6, ATP9A, MATN2, RINL, MYADM, CYRIA, FBXW7, ARHGEF6, ADTRP, PUM3, PSD4, TGFA, DHX33, MAP3K9, ATP2B4, DIXDC1, PNO1, ORAI3, SEC14L2, RPIA, RRP9, ALS2CL, ENOPH1, GPR87, SERINC5, MAP3K7CL, DHRS2, TRIM34, MSH6, NLRP1, GPR153, DYRK3, PDCD4, GRWD1, SESN1, STC1, PLEKHG1, RANBP1, DAAM1, PARP10, PTPRR, KAT2B, APBA1, SCARB1, SV2A, EHHADH, B4GAT1, SLC19A1, DYSF, GPR132, ATF3, SHISA2, MRM1, ITGB3, SLC37A2, FAM107B, POLR3E, NFATC2, E2F2, RFC4, KREMEN1, CES4A, PDLIM1, NDRG4, APOBEC3F, STOM, TSPAN10, GDF15, SPP1, EBNA1BP2, ANGPTL4, RASSF8, BAX, NET1, PPAN, EFNB1, MORC4, FXYD2, CHAF1A, ARMCX2, CREB3L2, PES1, GATD1, DDR2, MAGED1, SPTB, RGL1, CD109, IL1B, OPTN, DTL, KDM5B, PNCK, SLC25A42, CDC25A, WDR74, SPATA13, SERPINB2, ABCF1, PPAT, PLAT, TP53INP1, ASCC3, DDX21, ALDH6A1, DUS3L, DDB2, SACK1A, PHYKPL, ETV6, PUS1, PTCHD4, DNMT3A, MCM4, DDIT4, LIN7A, RRM2B, KCNMA1, CPM, DKC1, BYSL, ITGA2, MOK, PTDSS1, NOP16, CCDC86, DCP1B, DNMT1, PLEKHG5, LAMC1, PTPRJ, NTPCR, DRAM1, ABHD4, KLHL31, MAZ, ANOS1, CDC6, AFF3, PLD4, NOP2, FSTL3, TMEM86A, HECW2, TRIM6-TRIM34, EZH2, BNIP3L, MYO5A, CCNG1, MAVS, THSD1, SLC9A1, NOP56, SLBP, HSPD1, TOMM40, APOBEC3B, PLXNB3, SPATA18, ERC1, CCNG2, ANPEP, MCM2, GEMIN4, ARMC6, WT1, BCL2A1, RHOB, NCKAP5L, EPOR, MMP3, GABRQ, KCNQ5, F11R, PAK3, TMEM201, IFIT2, WDR43, UGDH, PPFIBP1, MEGF6, SLC7A2, NPAS2, FLG, NDUFAF4, TWNK, PTX3, IFRD1, ANKRA2, FAS, TM7SF3, WIPI1, RRS1, IL10RB, DUT, MDM2, AGPAT5, NRG1, HS6ST2, CDKN1A, SLC1A5, TM4SF1, CD59, KCTD4, PGPEP1, HYKK, CLMN, BCAS3, HDAC5, AK5, PRXL2A, ADAMTS2, APOBEC3C, GRAMD4, E2F1, LRP10, DHX15, PTGDR2, BEND3, NIP7, SNRK, E2F6, PPRC1, CHEK1, NINJ1, WDR4, EPS8L2, EDA2R, GAMT, HNRNPAB, SNX29, RAB27B, MCM6, RAB5B, PNN, MCM10, H1-0, CLUH, TNS4, PAK1IP1, SORD, NAF1, HELLS, ZNF22, KLF7, CYP24A1, DGKA, MEGF9, CDH5, GFPT2, HHAT, ZNF692, MMP14, FAM222A, AGO4, GRAMD2B, OTUB2, ASTN2, TDRKH, SRSF4, ALKBH2, PRKCD, CCDC80, ARHGAP40, LPAR5, CD24, PLAU, DUSP4, APAF1, PUS7, IFIT3, CREBL2, GINS2, PDSS1, SLC29A1, MTSS1, HSD3B7, CHERP, APOL6, JPH1, SMOC1, TNFRSF14, KDELR3, KCNN4, ABCA1, BBS9, MCMBP, GEMIN5, PWP2, DDN, CD70, FIGNL1, PPM1D, KIAA1217, MATN3, CSMD3, MCM5, BBC3, DNAJB5, NPIPB4, FOS, MAPK11, FBXO32, PLXNB2, ANXA4, LAMC2, PPARGC1B, TNS3, RPS27L, CYBRD1, HMOX1, STK17A, CAMK2D, MSI2, KCNJ2, NAT10, MYC, SLFN5, KIF3C, FLT3LG

Column: PATH-259-318-s002.xlsx-Hypoxia-Gene
Genes (1531): TOMM22, ZNF160, ITGAX, ORAI3, KANSL1L, TANC2, PRR33, HIVEP2, CYTH4, ACAD11, BTN3A3, SLX4IP, CREBRF, ANKZF1, PDCD2L, TIMM23B, DCAF13, POLR1B, ANO6, RRP9, SNCG, TEP1, RNF187, PHLDA3, LRRFIP2, AK4, CELSR2, ACVR1, CNOT12, SLCO4A1, GPKOW, RRS1, EMC4, TIMM23, KDM5C, GPR87, CTSA, DDX51, SLC25A25, DIPK2A, CIAPIN1, RWDD1, DUSP12, MFAP2, ZNF367, ADCY6, GGCT, SHLD2, ATG10, GCFC2, LRR1, KDM3A, ADCY7, KIF17, RIMBP3, IMPACT, SLC2A3, NOG, MLF1, SKIL, CHLSN, IPMK, TBC1D3D, TRPS1, PDIA4, WSB1, APH1B, UGGT2, IGDCC4, TSR1, KIAA1755, MT1M, SH2D2A, TENT5A, CUL7, LSM3, LAMB2, ARSD, ABLIM3, ATOSB, GPHRB, FAM149B1, TWF2, FAM89B, TNS3, SOD2, CBLB, HBP1, MKNK2, KDM4B, SLC10A3, PRPS2, CSPG4, CPPED1, SLC25A34, SNAPC5, TENT5C, UTP15, LMLN, HECA, TPI1, ESYT2, PLK2, FARSB, GABARAPL1, DPY19L1, PFN2, COQ3, WDHD1, SMIM3, HHIPL2, KLHL24, GRINA, SLC25A37, AHNAK2, CLEC2B, TAF9B, KRT10, ZBTB3, MRPL39, MRPS17, CNIH3, FURIN, PCDHGC4, TXNRD3, TRMT1L, CACNB3, ETS2, PJA2, PGM2, SUPT4H1, ANKRD10, ASNS, PSMD6, NPAS2, KRT81, PRIM1, DNAJB2, GFPT2, C16orf46, HSPB1, NUP93, ZSCAN31, PLAT, ATXN1, ARAP3, ZNF436, WDR46, SYT14, SLIRP, SPRY1, CA9, CFAP44, DIS3L, INTS3, BLTP3B, PGM2L1, YKT6, TBCA, SNRPE, HRNR, CTPS1, CCDC169-SOHLH2, TMEM126A, ISG20L2, ADGRL1, TIMM10, DHRS13, RBPJ, PNPT1, SRGAP2, KITLG, B3GNT9, KCNAB2, ETF1, NRP1, SH3BP4, BMPR2, NOL11, DEPP1, PTPRB, TSEN15, FBXL2, TRAP1, PDK1, CDK18, RAD51C, NPM1, TSC22D1, TTLL7, SHCBP1, KDM6B, PPP2R3A, WDR3, CCZ1, CALHM2, EIF2S2, C8orf33, NDNF, SLC3A2, CTSB, SPAG4, IRS2, SLC1A3, SRSF7, HK1, RDH11, MPI, TBC1D3H, MRPL15, RNASEH1, C2orf92, RICTOR, CYP26B1, TBC1D3, PPP2R3C, PFDN5, CPS1, OGT, MMP15, WASHC3, PARL, CCT6A, PHB2, SLC20A2, MRPS35, HOXC8, WDR53, PPP1R3C, SYTL3, EIF3M, MASTL, UBE2J2, SHARPIN, HSPA5, GNRH1, BTBD8, GABARAP, AIMP2, HSPA14, RLF, PCDHGA3, PMP22, SESN1, CCNG2, POLR2F, IGIP, TSC22D4, CGNL1, KAT14, HSPA1B, LCP1, LAS1L, PECAM1, RNF149, PCDHGA12, GBE1, YIPF3, MVP, NOXO1, DTL, DBR1, PFDN2, SNPH, SLC14A1, UMPS, MCMBP, ZNF404, INSIG1, CENPN, SRGAP2B, CLN8, TMEM154, TRIB2, PPP2CA, HINFP, YJU2, PTPN22, PDCD5, GATA2, U2AF1, ABCF2, PNPLA8, ESF1, PCMTD1, EXOSC8, POP7, MAMDC4, ARRB1, MNT, CTDSP2, SLC39A13, GPATCH4, ANG, SLC33A1, MAGT1, PCYOX1, MTMR11, KIAA0319L, RFLNB, VKORC1, WDR70, RBBP8, PRIM2, BCL9L, MB21D2, VASH1, HIF1A, MAVS, TIMM44, MATCAP1, OSMR, OSBPL7, TSPAN13, RNF167, TBC1D3G, ARHGAP32, CGGBP1, TBC1D9B, SOCS2, TRPV2, BCKDHA, TGFBR2, PUF60, NEK10, PPP2R5B, STK35, SMAD7, PDIA3, EFEMP2, ZNF684, POLD3, RAB5B, ZNF114, KRTAP2-1, CNPY3, RETREG3, FAM78A, GNL3, MYL12A, LMNB2, PHLDA1, PCDHGC3, CAV1, SLC16A13, ZCCHC17, IGFBP3, TMEM263, SYTL2, GOLGA3, AGPAT1, SLC25A32, DHX33, BHLHE40, DNAJC18, PSMC3, KCTD7, LYAR, CFAP54, TPP1, TOMM5, EDEM1, LSM5, BTG3, HEY1, WDR47, CUBN, MIDEAS, LPIN3, YEATS2, UTP3, DUSP4, GPN1, TBC1D3I, RNASE4, ERO1A, SEC61G, SCD, SMPDL3A, SULT1A3, STAT2, THBS2, BNIP3L, USP53, ANXA4, OCEL1, MADD, COA4, SPTLC3, HLX, IKBKE, AMPD3, PHTF2, TM2D3, MRPL50, NCAM1, GPRIN1, NOL3, KRT15, BCL11A, CYP24A1, TRERF1, SNX29, LRCH3, SIPA1L1, SUMO3, PPP1R13L, SEC31B, MRPL52, RPS20, AP1G2, RTN4IP1, MIS18A, RFC3, NAA15, CTSF, OSCAR, VLDLR, BIN1, FAM114A1, MRPL12, HSP90B1, H2AC6, TBL1XR1, GMPS, TBC1D17, GAPDH, PDGFRL, ABRAXAS1, FAM180A, SRP72, VTI1A, SSX2IP, IQCJ, FDXACB1, PLXNA3, KCNJ2, PTPRR, RNF24, CXCL2, INTS6L, MRPS10, LLPH, ARMCX3, TSC1, PCDHGB2, DNAJC3, CYBC1, DLGAP5, VGLL4, CSTF2, NUCKS1, PRMT2, PLD4, HECW2, SERTAD3, TBC1D3K, AK3, CDCA4, NR1D1, SLC35A5, COX10, ZHX2, ALDOA, ANO7, PGPEP1, LMAN2L, PRR11, MBD6, CPLANE2, WDR54, ADM, ST6GALNAC6, PNPLA6, RRP7A, CXCR5, KRT7, SYTL1, ITPRIP, THEM4, GARRE1, POLR2K, CAMKK2, SLC35E1, KCNN4, TBC1D3C, LDHD, HECTD2, TMA16, PPP1R3B, DIAPH3, SLC25A15, HNRNPA1L3, DNAJC2, SERF1B, NOP2, ZBTB7B, TRPC1, TMEM87B, MBNL2, PRICKLE2, MAGED2, MRPL13, ZBTB44, PADI3, PCDHGB5, KRTAP2-3, KDM5B, TKFC, RAP2A, PCDHGA11, AAGAB, ZMYND8, TENT5B, UCN2, SIRPB1, PLCB2, LRP11, PHF5A, NEK3, MINK1, ZBTB12, IRF7, TAPBP, ZNF248, ADGRG1, RBL1, TP53INP1, PPME1, PDE1C, PRPF40B, CLK1, NPEPPS, BSDC1, CA12, IER3, NOL7, RNF103, CEP19, CDK5RAP2, SAP30, NRIP3, LTV1, HSD11B1, ANAPC13, BDKRB2, PRR5L, MBOAT7, PYROXD2, TBC1D3E, MRNIP, TMEM145, FANCI, WDR43, PHF21A, EXOSC9, PRPS1, PTOV1, LSP1, CLCF1, ROBO4, PCDHGA9, PLOD1, CARD8, BACH1, VIM, KCNMA1, FAF1, KIAA1217, WBP1, HPCAL1, PCDHGC5, AMOTL2, HCCS, JMY, PPP1R9B, TGFB1, FNTB, COL1A1, PTMS, CACFD1, PIK3IP1, CDCP1, GLRX3, CCNH, RBM3, CHUK, MOB2, SNX5, FMNL2, ZNG1F, MRPS6, BNIP3, CHD2, ALKBH5, EIF5, TMEM243, SGPP2, CYSTM1, GPR146, PLEKHA1, FAM167B, SCN2A, ESYT1, ARLN, PRKAG2, SOX12, CYBRD1, TMEM143, DDR1, BTN3A2, PRDM1, NCKIPSD, GFAP, CDKN1B, PCGF6, ITPRIPL2, ODAD2, ATF2, SLC2A14, RRAGB, ITPA, MANF, ARHGAP9, PEDS1, PRPF4, CPEB2, MYOM3, MARF1, MAP2K6, TLR6, BCAS2, CYRIA, LPIN1, TAGLN, FBXO36, CWC15, PRMT3, FOXL2NB, CDK5RAP1, HNRNPA1L2, PSMG1, SLC25A51, TOMM20, CELSR1, ANGPTL4, RBM17, ANKRD1, DDX21, GPR176, UBXN2A, EXOSC4, PRICKLE4, KRT86, LAPTM5, TIA1, PAM, IRF2BP2, RUNDC1, H2BC5, CTDSP1, AMD1, AATF, ST6GAL1, TNNT1, MTFP1, SERPINH1, FCHO2, AIMP1, EIF2B3, STX18, ITM2B, PDSS1, PAX8, RSBN1, E2F7, MAML3, ING4, VEGFC, KRT34, KIAA2013, IL31RA, PSMD11, ITGAV, ZDHHC11, PGK1, CMSS1, SSBP1, SLC50A1, ZSWIM8, MTMR3, MAGOH, IFT70A, CPED1, KIAA0408, ARHGEF40, DNAJB4, TNIP1, FKBP5, FH, NDUFAF4, LETM2, PLAG1, ACKR4, PWP2, SF3A3, LAMB3, OPA1, NSUN2, YPEL2, DLG4, TPBG, DHFR, DKC1, EDEM3, RIOK1, SLC6A6, MRTO4, NRP2, CCND1, MAP3K20, THBS3, DENND2B, SARDH, HSPA9, CEP70, SH2B1, PINLYP, NOL6, TSNARE1, SIX5, PNO1, CUTC, SLC35E2B, RGCC, MANBA, SLC20A1, SGK1, LRP1, BCHE, SHFL, ITPR1, NUP37, LNPK, EHD1, ADAM8, INPPL1, GAB1, ZNF292, NUP107, UTP18, SLC7A5, PRMT1, TTC19, CDC25A, PCDHGA8, PHEX, SETD3, TFRC, BRMS1, TPM2, POLI, SLC2A1, DCBLD2, GPR162, POLE3, ARMCX2, TNFRSF14, TRPT1, CNTNAP1, KLF7, S1PR1, EMC6, CDV3, TYMS, HSPA1L, ACVR2B, LRP10, MINDY2, TRMT6, BET1, TMEM92, PMEPA1, MYADM, RNF44, NTSR1, OMA1, QPRT, NLGN1, PINX1, CFAP57, BTN3A1, TBX3, HEXIM2, FHL1, DDX20, PPM1M, MIB2, HYAL3, DOK3, ZNF740, TEC, GLS, TRMT61A, INSYN2B, CLSTN1, MAP3K7CL, MYH15, CNPY4, ZFAND1, GPHRA, PGAM1, ZNF654, MRPL35, PSPC1, RFWD3, GCSH, DRAM1, SLC4A2, FKBP2, FASTK, BCL6, FABP5, BTBD19, ATAD3C, SLC6A8, TMEM45A, RPIA, MAP3K12, DTD1, SFXN3, TNS2, CAMKK1, DYNC1LI1, KAT6B, TBC1D3L, NAA20, PDCD4, DDX19B, IRF9, FLCN, ANKS1B, CDKL1, ANPEP, APAF1, ATP6V1C2, LOXL2, ISY1, RRAS, ENO2, RALGDS, SETD5, EFNA3, FAM187A, GDPD5, UTP4, NTN4, CACNG8, ZBTB38, GCLM, NIFK, PIP5K1C, BOLA3, C11orf98, GADD45A, PCDHGB6, CTHRC1, RAB43, NR4A2, GTF2H3, ELOC, GFM1, GNL2, POLD4, PGM1, TNRC6B, TLE4, IL21R, SMARCE1, POP1, FAM117B, RTRAF, ATG9A, CIRBP, MAD2L2, RPS23, ESCO1, EPHB4, PSMC1, GEM, SLC12A8, COX8A, POLR2G, HNRNPAB, OPTN, ENAH, MAPK13, LTBP2, HK2, PPHLN1, ARL6IP5, NT5DC2, WWTR1, NICN1, NOP16, HIGD1A, GRN, NAB2, TMEM41B, CHST11, CLUL1, PIGV, COPS3, TRIB1, AKAP7, PTTG1, TMEM44, SLC26A6, DCLRE1B, FOSL2, WNT5A, STC1, YPEL3, PPIG, BCL10, ASIC1, CENPU, ARHGAP19, ALG14, PCDHGA10, POP4, MED10, HAUS1, SRPX, NUFIP1, BRWD3, LIMD1, MST1, RAD51, NOX5, NCAPG2, RIMBP3B, NOP58, TREH, CELSR3, KCTD21, ITGA5, TBC1D3B, BBX, RBM12, STING1, MRPL47, NUP62, MRPL21, INHBA, SLCO1B3, PCDHGB4, P4HA1, RXRB, NREP, DNAJC9, TACO1, RGS20, USP1, PCDHGA1, CPT1B, TRIO, AKR1C1, ATXN10, MPP4, S100A10, OBSL1, HSD17B10, RRP15, SAMD1, ANKRD37, PPT2, RHBDF2, NCEH1, FBXO32, MRPS28, SLC35G1, P4HB, MEF2D, ANKUB1, PLAA, QRSL1, NLN, MRPS9, MRPL20, SLC16A9, DMAC2L, DISP2, CCDC112, RFC5, NUDT3, SHC3, MRPL58, STAT6, P3H1, CTSD, BEST1, ABTB1, YIPF4, EIF2S1, MXI1, CCDC110, OPN3, GJA1, BTG1, FBXL20, ARHGEF37, MAPRE1, CALCOCO1, CBLN3, ASB1, CADPS2, MXD4, SLC25A17, TMEM192, DDX10, KLC4, PNRC1, MAGEB17, SLC25A36, SLC5A3, XKR3, RPF1, MYO18A, PAK1IP1, PGBD2, KRT83, NBR1, CLUH, RRM2, DGKI, PAG1, MCM10, IDS, RORA, KIRREL3, ZC3HAV1L, BEND6, ITGA2, BRIX1, RPL39L, EIF5A2, NAV1, C1QTNF6, ADTRP, TCEAL9, LSS, PLOD2, MYO10, CDK2AP2, VGLL3, PARP10, ACTA2, CHCHD6, PPFIBP1, UGDH, SERINC3, MAGOHB, SLC43A2, CSNK1D, SNRNP40, HRH1, NRF1, EMG1, VEGFB, CIC, CCNB1IP1, HYOU1, COQ8B, RRAGA, AIFM2, METTL1, CDR2L, SYNPO, GALNS, CARD19, STBD1, IMP4, LMBR1L, CHD3, SMG6, C8orf58, TRIM5, METAP2, ACAP1, AMPD2, SHOX2, TSC22D3, RTKN, CXCL1, KRT79, RNF126, SNRPC, ZNF623, LRRC17, UBA6, CDKN1A, FPGS, RBBP9, DAAM1, OTUD1, GPR3, MRPL4, NFKBIA, ITGB5, ABCC10, PSMB2, RPL27, PTH1R, PLAGL1, SERPINA1, SLC41A2, PFKP, SHB, HDAC5, PGF, CCBE1, ABCA1, DMTF1, DPYSL2, PRICKLE1, FBL, ZBTB1, ITGB8, ASIC3, CRKL, CMC2, SLC9A7, SH3TC2, ACBD6, THAP12, SOX4, RPA2, PCDHGA4, EFNB1, SAPCD2, POFUT4, ZFYVE1, SLC9A3, PRLR, PKM, ENO1, IZUMO4, SARAF, POLR3C, FAM162A, SMN1, HABP4, PTK6, TBC1D3F, NIPSNAP2, HEXD, NR2F1, SNAPC1, AFF1, PUM3, MLLT3, TGFA, NOL10, TSN, PCDHGA2, RDH13, PGAM4, IFFO1, PPARA, MRPS23, HSF4, CARD6, FMNL3, CRELD1, GEMIN5, GCNT1, DPH2, HAT1, NDRG1, THOC6, PFKL, F2RL1, TTC4, PCDH1, FNDC3B, PLXNB3, HMGB3, MOK, SEC24D, PINK1, ORC1, CDC20, STX11, DDX28, WNK4, PLD6, ZSWIM3, SEMA4B, ZFTRAF1, MTLN, DUS3L, HIC1, MYO7A, NUP155, PUS1, ZNF862, GLI3, C19orf33, GLG1, MOB3A, UBE2G2, U2SURP, LYST, PCDHGB3, TIPIN, RNF113A, USP36, CLVS1, CENPW, TGIF1, CCDC24, TOB2, SULT1A4, UBIAD1, MRPL22, NLRP1, NOP14, ARMC9, UBE2O, MRPS18C, NFAT5, IL18BP, TCAF2, PREP, ABCA7, FBXO16, CDYL2, GPI, SNRPD1, BRD3OS, YPEL5, P4HA2, TBC1D2B, GATAD2B, EEF1AKMT2, TNFRSF25, CD27, ARRDC3, NDUFA6, PIM2, HCFC1R1, PAN2, TEX2, NOC4L, RHOJ, RRM1, EHD2, POGZ, H4C8, COL27A1, MRPL19, ULK1, H1-0, IP6K2, SLC6A9, ZNF473, SLC44A1, TOMM40, RFX5, MRPL3, RRP12, CERCAM, RBM24, VEGFA, PPIF, VAMP7, MAF1, HBEGF, PIK3C3, QRICH2, PDIA6, NOP56, TYW1, PRRC2B, PSME3, LDHA, VMP1, MEX3B, COA1, TENM2, BRD3, RSPH3, TOB1, DDAH2, PCDHGA5, SMOC1, TP53, RRP1, PDK3, SNX33, PTRH1, DPH6, NAA50, BBC3, EEF1B2, KIFC2, TSLIG3B, TTC27, SIGIRR, PMM2, CMKLR2, PSORS1C1, KLF2, FDX1, SLC38A2, DDIAS, EBNA1BP2, NCKAP5L, ZNF395, NXT1, FAM47E-STBD1, AMIGO2, RIMBP3C, PPP1R10, TMEM86A, SLC16A3, MME, DHODH, NFKB2, TMEM63A, CFAP126, HSPA1A, RRP1B, POLR2C, ZNF35, PROSER2, WDR5, SNX8, SNX21, ATOSA, ABHD5, AKR1C3, LAP3, ASB9, SPACA6, TCP11L2, DIMT1, SSC5D, TRIML2, GINS4, CALR, KIAA1549L, SATB1, RANBP1, ODC1, NEDD4, SNRPA1, SLC39A10, NEK6, CCDC59, NOLC1, UTP11, PET117, DOCK4, PPP2R1B, NUCLEOLIN, RETREG2, ZNF217, ZNF593, COL7A1, AJM1, MAP2K1, AKT1S1, CSRNP1, TPM4, ERRFI1, CES4A, ABCE1, AGXT2, USP28, KIF3C, MLEC, ATP6V0A1, CNDP2, BOC, NARF, CNOT8, RPL26L1, DNTTIP2, TRMT10C, PA2G4, UBALD2, DCUN1D5, PER1, RASSF4, GTPBP4, PIP5KL1, SMN2, PCDHGB1, SRC, CEP57L1, NFIL3, GPCPD1, NSMAF, PFKFB4, SYNJ2, PDGFC, SLC25A45, DNAJB9, KMT2E, TMEM158, LOX, PCDHGA7, TNFAIP3, DLAT, TXNIP, EIF4A2, ARL10, GMNN, RSRP1, KRTAP2-4, MINDY1, SNX16, INSIG2, VRK1, NMT2, TRIP13, SBDS, KANSL1, ABHD4, COA7, SMC5, PPIL1, ATAD3A, CNBP, MRPS22, POLR1E, ANAPC10, R3HCC1, PSMD9, LIN52, ICAM1, KCTD11, ID2, NAE1, ARHGEF6, LDB1, DUSP10, ARL4A, TCERG1, TFEB, BROX, ACCS, TRIQK, TBC1D8B, ZNF385A, RAET1E, BTG2, EGLN1, DAP3, IVL, UBLCP1, ADAMTS12, SAMTOR, SLC16A6, RUNX1, ABCB6, ATP8B2, TM4SF19, RBL2, KMO, RPS27A, DTX4, IGF1R, NIP7, TNFRSF10B, GRIP2, C12orf57, SOCS3, DUSP6, FAM219A, PDCD11, CREBL2, EDA2R, CEPT1, MYO1E, CD40, IFT52, UBE2N, HERPUD1, RAD18, CENPH, ZPR1, FMN1, PBXIP1, ZP1, ERI1, TMEM156, PCDHGA6, RNF145, RCL1, PHLDB1, SLC2A11, HSD3B7, PEX6, PSG1, STARD4, DARS1, PCDHGB7, MPDZ, CAPN5, XRCC5, TNXB, NATD1, NDUFAF2, MSMO1, CEP20, SNRPF, CDKN3, FOXH1, ZNF337, DPM1, ZSWIM4, IL1RAP, DDIT4, IL16, RASSF7, ERH, ZMYM2, MTHFR
